Paper: PMC10953539
Gene lists read by software from the paper's tables and supplementary files (Rummagene). Names were converted to human gene symbols, whatever the organism studied; row order is not kept.

Column: ADVS-11-2306563-s001.pdf-0-Unnamed_0
Genes (5): NOTCH2, NEB, TNXB, EGFL8, POTEI

Column: ADVS-11-2306563-s001.pdf-2-Unnamed_0
Genes (5): HLA-DQA2, HLA-DPB1, HLA-DQB1, HLA-DQB2, HLA-DQA1

Column: ADVS-11-2306563-s001.pdf-3-Unnamed_0
Genes (5): HLA-DPB1, HLA-DRB1, HLA-DQB2, MUC3A, HLA-DRB5
